Paper: PMC12661898
Source: Rummagene, which extracts columns of genes from supplementary tables. Genes are given as human symbols even where the study used another organism, and not in the table's order.

Column: 11658_2025_Article_823.nxml-Table_1-DNA_methylation_enzyme
Genes (5): TET1 DNMT1 DNMT3B TET2 DNMT3A

Column: 11658_2025_Article_823.nxml-Table_2-RNA_m6A_methylation_enzyme
Genes (10): YTHDF1 VIRMA METTL3 IGF2BP2 METTL14 IGF2BP1 ALKBH5 YTHDF2 WTAP FTO

Column: 11658_2025_Article_823.nxml-Table_3-Histone_methylation_enzyme
Genes (10): EHMT2 EZH2 JMJD8 KMT2C NSD2 JARID2 UHRF1 PRMT7 KDM6A KDM4B
